Paper: PMC12579210
Gene lists read by software from the paper's tables and supplementary files (Rummagene). Names were converted to human gene symbols, whatever the organism studied; row order is not kept.

Column: 41467_2025_65295_MOESM4_ESM.xlsx-Figure_4-Unnamed_28; 41467_2025_65295_MOESM4_ESM.xlsx-Figure_4-Unnamed_34
Genes (1418): A2M ABCA1 ABCA3 ABCA6 ABCB9 ABCC3 ABCC4 ABHD12 ABHD17C ABI3BP ABLIM3 ABTB2 ABTB3 ACOXL ACSM1 ACSM3 ACSM4 ACSS3 ACTN1 ACTN2 ACVR1C ADAM12 ADAM22 ADAM23 ADAM29 ADAMDEC1 ADAMTS10 ADAMTS12 ADAMTS14 ADAMTS3 ADAMTS5 ADAMTS6 ADAMTS9 ADAMTSL1 ADARB2 ADCY5 ADGRE2 ADGRF1 ADGRF5 ADGRG2 ADGRL2 ADGRL3 ADGRL4 ADRA1A ADRA2A ADTRP AFAP1 AFF2 AGAP1 AGBL4 AGMO AICDA AIRE AKAP6 ALDH1A2 ALDH1L2 ALPK1 ALPK2 ALS2CL AMPD1 ANK2 ANK3 ANKFN1 ANKRD22 ANKRD29 ANKRD34B ANKS1B ANLN ANO2 ANO3 ANO5 ANO6 ANOS1 ANPEP ANTXR1 ANTXR2 ANXA2 AOAH AOC1 AP3B2 APBA1 APBB2 APCDD1 APOC1 APOC2 APOE APOLD1 AQP1 ARHGAP10 ARHGAP11B ARHGAP22 ARHGAP26 ARHGAP28 ARHGAP29 ARHGAP32 ARHGAP42 ARHGAP6 ARHGEF10 ARHGEF10L ARHGEF11 ARHGEF28 ARL6IP1 ARNT2 ARRB1 ARRDC4 ARSJ ASAP2 ASIC2 ASPM ATOX1 ATP6V0D2 ATP8B4 ATRNL1 ATXN7L1 AURKA B3GALT5 BACE2 BARX2 BATF BATF3 BBOX1 BBS5 BCL11B BCL2A1 BHLHE40 BICC1 BIRC3 BMP6 BMP7 BNC2 BRIP1 BUB1 BUB1B C12orf42 C1QA C1QC C1R C1orf21 C3 C3orf70 C5AR2 C6 C6orf141 C7 C9 CA10 CA8 CACNA1C CACNA1G CACNA2D1 CACNA2D3 CACNB4 CACNG5 CADM1 CADM2 CADPS CADPS2 CALB1 CALCRL CALD1 CAP2 CAPG CARMIL1 CASP5 CASR CAVIN1 CBLN2 CCBE1 CCDC102B CCDC148 CCDC170 CCDC171 CCDC3 CCDC60 CCDC68 CCDC80 CCDC85A CCL17 CCL18 CCL19 CCL2 CCL20 CCL21 CCL22 CCL3 CCL4 CCL4L2 CCL5 CCN4 CCNB1 CCND2 CCNJL CCSER1 CD163L1 CD164L2 CD200 CD24 CD274 CD34 CD36 CD4 CD63 CD68 CD83 CDC14B CDC42BPA CDC42EP4 CDCA2 CDCP1 CDH11 CDH2 CDH4 CDH6 CDH8 CDHR3 CDK1 CDO1 CDON CEACAM3 CELF4 CEMIP CENPE CENPF CENPP CEP128 CERKL CERS6 CES5A CFAP20DC CFAP299 CFAP54 CFH CFI CFTR CHGB CHI3L1 CHL1 CHN1 CHODL CHRNA7 CHST8 CHSY3 CITED4 CKS2 CLDN1 CLDN16 CLDN18 CLEC10A CLEC14A CLEC19A CLEC4C CLEC4F CLEC9A CLIC2 CLIC6 CLMP CLNK CLSPN CLU CMKLR1 CMTM8 CNGB1 CNTLN CNTN1 CNTN3 CNTN4 CNTNAP4 COL12A1 COL14A1 COL15A1 COL18A1 COL19A1 COL1A1 COL1A2 COL21A1 COL23A1 COL24A1 COL27A1 COL3A1 COL4A1 COL4A2 COL4A4 COL4A5 COL5A2 COL5A3 COL6A1 COL6A2 COL6A3 COL8A1 COLEC10 COLEC12 COXFA4L3 CPA6 CPE CPEB1 CPEB4 CPED1 CPNE4 CPVL CPXM2 CR1 CR1L CR2 CRACD CREB3L2 CREB5 CRISPLD1 CRLF2 CROCC2 CRTAC1 CRTAM CRYBG3 CSF1 CSF1R CSF2RA CSF2RB CSGALNACT1 CSMD1 CSRNP3 CST3 CSTA CTNNA3 CTNND1 CTNND2 CTSB CTSC CTSD CTSL CTSZ CTTNBP2 CTXND1 CUX2 CXCL10 CXCL12 CXCL13 CXCL14 CXCL9 CYBRD1 CYP19A1 CYP27A1 CYP27C1 CYP4B1 CYP4X1 CYP7B1 CYSLTR2 CYYR1 DAB1 DAB2 DACT2 DAPK1 DAZL DCBLD2 DCC DCHS2 DCLK1 DCN DCX DDR2 DDX21 DENND2B DEPDC1B DERL3 DGKG DGKI DHRS9 DIAPH3 DIO2 DKK2 DLC1 DLEU7 DLG2 DLGAP1 DLGAP2 DLGAP5 DLL4 DMXL2 DNAAF9 DNASE1L3 DNER DNM1 DOCK1 DOCK4 DOCK5 DOK6 DPP10 DPT DPYSL3 DRAM1 DSC2 DSC3 DSCAML1 DSG2 DST DTHD1 DTL DTNA DUSP2 DUSP5 DUT DYNC1I1 DYNC2H1 DYSF DZIP1 EBF3 EBI3 EDA EDIL3 EDNRA EFEMP1 EFNA5 EFNB2 EGFL7 EGFLAM EGFR EGLN3 ELAVL4 ELL2 EMCN EML1 EML6 ENAH ENOX1 ENPEP ENPP1 ENPP2 ENPP6 ENTHD1 ENTREP2 EPAS1 EPB41L2 EPB41L3 EPB41L4A EPHA3 EPHA6 EPHA7 EPHB1 EPHB2 EPHX2 EPSTI1 ERBB4 ERG ERICH3 ESM1 ESR1 ESRRG EVA1C EXOC3L4 EYA2 EYA4 F13A1 F5 FABP5 FAM110B FAM111B FAM114A1 FAM13A FAM163A FAM171A1 FAM20A FAM216B FAM241A FAM3B FAM78B FAP FARP1 FAT1 FAT3 FAT4 FBN1 FBN2 FBXL14 FBXL7 FCAMR FCHO2 FCN1 FCRL4 FDCSP FERMT1 FGD4 FGF10 FGF12 FGF13 FGF14 FGF7 FGFR2 FHIP1A FHIT FHL1 FHOD3 FIGN FLRT2 FLT1 FLT3 FMN1 FMN2 FMNL2 FMO2 FMO3 FMOD FN1 FNDC1 FNDC3B FNIP2 FOSL2 FOXA1 FOXP2 FPR1 FPR3 FRAS1 FREM1 FRK FRMD4A FRMD4B FRMD6 FRMPD1 FRMPD4 FRY FSCN1 FSTL1 FSTL4 FTH1 FTL FUCA1 FYB1 FYB2 G0S2 GAB1 GABRA5 GABRB3 GABRG3 GADL1 GALNT14 GALNT17 GALNT18 GALNTL6 GAS7 GDPD4 GEM GFRA1 GGT5 GHR GLCCI1 GLDN GLI3 GLIS1 GLIS3 GLRA3 GLUL GLYATL2 GML GNA14 GNAI1 GNAL GNAO1 GNAQ GNG4 GNLY GPAT3 GPC3 GPC5 GPC6 GPM6A GPNMB GPR143 GPR157 GPR173 GPR39 GRAMD1B GRB10 GREM1 GREM2 GRIA3 GRIA4 GRID1 GRIK3 GRIK4 GRIN2A GRIN2B GRIP1 GRM5 GRM8 GSTP1 GTSE1 GUCY1A1 GUCY1A2 GUCY1B1 GULP1 H2AC6 H2AZ1 HAL HAMP HBA1 HBA2 HCK HCRTR2 HDGFL3 HELLS HMCN1 HMCN2 HMGA2 HMGB2 HMMR HMOX1 HNMT HNRNPAB HPGD HPSE2 HRH1 HS3ST1 HS3ST2 HS3ST3A1 HSP90AA1 HSP90AB1 HSP90B1 HSPA1A HSPA5 HSPA8 HSPD1 HSPE1 HSPG2 ICA1 ICOS IDO1 IDO2 IFI27 IFITM3 IFNG IFNGR1 IGF1 IGF2BP2 IGF2BP3 IGFBP3 IGFBP5 IGFBP7 IGFL4 IGL IGSF21 IGSF23 IGSF9B IKZF2 IL13RA1 IL15 IL18 IL1R1 IL1R2 IL1RAPL1 IL21 IL22RA2 IL23R IL26 IL2RA IL33 IL34 IL40 IL4I1 IL6ST IL7R INPP4B INSR IPCEF1 IQCJ-SCHIP1 IRAK3 IRF4 IRS2 ITGA1 ITGA6 ITGA8 ITGA9 ITGAD ITGAM ITGAX ITGB4 ITGB8 ITGBL1 ITIH5 ITM2B ITSN1 JADE3 JAK2 JAML JCHAIN KALRN KANK1 KAZN KCNB2 KCND2 KCNE4 KCNIP1 KCNIP4 KCNJ6 KCNK13 KCNMA1 KCNMB2 KCNQ3 KCNT2 KCTD16 KDM2B KDR KEL KHDRBS2 KHDRBS3 KIAA0319 KIAA1217 KIAA1549L KIAA1755 KIF14 KIF1B KIF26B KIF4A KIRREL1 KIRREL3 KIT KITLG KLF5 KLHL29 KLRC2 KLRC3 KPNA2 KREMEN1 KRT14 KRT15 KRT19 KSR2 L3MBTL4 LAG3 LAMA2 LAMA3 LAMA4 LAMC2 LAMP3 LARGE1 LARP1B LDB2 LDHA LDLRAD3 LEF1 LGALS1 LGALS2 LGI2 LGR5 LHFPL2 LHFPL6 LIF LIFR LILRB4 LIMCH1 LIN7A LINGO2 LIPG LMO2 LOC102723407 LOC102724971 LPAR1 LPL LRFN5 LRIG1 LRMDA LRRC38 LRRC49 LRRC4C LRRTM3 LRTM1 LSAMP LTBP1 LTBP2 LTF LUM LURAP1L LYPD6 LYZ MACC1 MACROD2 MAF MAFB MAGI1 MAGI2 MAGI3 MAML3 MAN1A1 MAN1C1 MAOB MAP1LC3A MAP2 MAPK10 MARCKS MASP1 MAST4 MB21D2 MBOAT2 MCC MCTP1 ME1 MECOM MEIKIN MEIS1 MEIS2 MELTF MEOX2 MERTK MET MFAP4 MFGE8 MGAM2 MGLL MGP MICALL2 MID1 MIF MITF MKI67 MME MMP12 MMP14 MMP16 MMP2 MMP3 MMP9 MND1 MOGAT1 MOXD1 MPDZ MRC1 MROH2A MROH9 MS4A15 MS4A4A MS4A4E MS4A6A MS4A8 MSR1 MSRB3 MT-CO1 MT-ND6 MT2A MTARC1 MTHFD1L MTUS2 MUC15 MUC16 MUSK MVB12B MYB MYBPC1 MYO16 MYO18B MYO1B MYO5B MYO6 MYRIP MZB1 NAALADL2 NABP1 NALF1 NAV1 NAV2 NAV3 NCALD NCAM1 NCAM2 NCEH1 NCKAP5 NCMAP NDST3 NEBL NECTIN2 NECTIN3 NEGR1 NEK10 NELL1 NELL2 NETO1 NEXMIF NFASC NFIA NFIB NFKBIA NHS NHSL1 NKAIN2 NLGN1 NLGN4Y NLN NMU NNMT NOL4 NOS1AP NOVA1 NPAS2 NPAS3 NPC2 NPFFR1 NPHS1 NPL NPM1 NPNT NPPC NPTX1 NPY1R NR1H3 NR1H4 NR2F1 NR2F2 NR4A3 NR5A2 NRCAM NRG1 NRG2 NRG3 NRIP1 NRP1 NRP2 NRXN1 NRXN2 NRXN3 NT5DC4 NTNG1 NTRK2 NTRK3 NUAK1 NUCLEOLIN NUGGC NUPR1 NXN OCA2 OLFML2B OPRM1 OSBPL1A OSBPL6 OSMR OSTN P2RY12 P2RY6 P3H2 PA2G4 PACRG PAK3 PALLD PALMD PAMR1 PAPLN PAPPA PAPSS2 PARD3 PARD3B PARVA PBX1 PCBP3 PCDH11X PCDH11Y PCDH17 PCDH7 PCDH9 PCLAF PCOLCE2 PCP4 PDCD1LG2 PDE10A PDE1A PDE1C PDE3A PDE3B PDE7B PDGFC PDGFD PDGFRB PDLIM3 PDPN PDZRN3 PDZRN4 PGBD5 PHF21B PID1 PIEZO2 PIF1 PIK3R3 PIWIL4 PKD1L1 PKHD1 PKNOX2 PKP2 PLA2G2D PLA2G4A PLA2G4C PLA2G7 PLA2R1 PLAC9 PLAU PLCB1 PLCB4 PLCL1 PLCXD3 PLD1 PLD5 PLEK PLEKHA5 PLEKHH2 PLEKHS1 PLOD2 PLPP1 PLPP3 PLPPR4 PLPPR5 PLVAP PLXDC1 PLXDC2 PLXNA2 PLXNA4 PLXNC1 PLXND1 POLQ PON3 POU6F2 PPARG PPARGC1A PPCDC PPM1E PPM1H PPP1R9A PPP2R2B PPP4R4 PRCP PRDM1 PRDM16 PRDM6 PRDM8 PRDX1 PREX2 PRICKLE2 PRIMA1 PRKD1 PRKG1 PRKN PRLR PRR16 PRRX1 PRSS23 PRTG PRUNE2 PSAP PSD3 PTCH2 PTCHD4 PTGDS PTGER3 PTGIS PTN PTPN13 PTPN14 PTPN3 PTPRB PTPRF PTPRG PTPRK PTPRM PTPRQ PTPRT PXDNL PZP RAB20 RAB38 RAB42 RAB7B RAI14 RAMP1 RAMP2 RAMP3 RANBP1 RANBP17 RAPGEF4 RAPGEF5 RARB RARRES1 RARRES2 RASAL2 RASEF RASSF4 RASSF6 RASSF8 RBFOX1 RBFOX2 RBM47 RBMS3 RBPMS RCAN2 RDH10 RDX RERG RFC3 RGL1 RGS13 RGS5 RGS6 RGS7 RGS9 RHEX RHPN2 RIMS1 RIMS2 RIN2 RND3 RNF130 RNF144B RNF150 RNF152 RNF180 RNF217 ROBO1 ROBO2 ROR1 ROR2 RORA RORB RPH3A RPS26 RRBP1 RRM2 RTN1 RUFY4 RUNX1T1 RUNX2 RYR2 S100A6 S100B S100Z S1PR3 SACK1B SAMD3 SAMD4A SAMD5 SAMSN1 SASH1 SAT1 SATB2 SCARA3 SCARA5 SCD5 SCN3A SCN7A SCN9A SCUBE2 SDC2 SDC3 SDF2L1 SDK1 SELE SELENOM SELENOP SEMA3A SEMA3C SEMA3E SEMA5A SEMA5B SEMA6A SEMA6D SERPINA9 SERPINE2 SERPINI2 SEZ6L SFRP2 SGCD SGCZ SGIP1 SGK1 SGO2 SGPL1 SGPP2 SH3PXD2A SH3PXD2B SH3RF2 SH3RF3 SHANK2 SHANK3 SHISA6 SHROOM2 SHROOM3 SHTN1 SIM2 SIRPA SIRPB2 SLAMF1 SLC14A1 SLC16A9 SLC18A1 SLC1A2 SLC1A3 SLC22A1 SLC22A23 SLC22A3 SLC24A3 SLC24A4 SLC25A48 SLC26A11 SLC26A9 SLC27A6 SLC30A8 SLC35F3 SLC38A11 SLC38A6 SLC40A1 SLC41A2 SLC47A1 SLC4A10 SLC5A4 SLC5A8 SLC6A5 SLC7A11 SLC8A1 SLC8A3 SLC9A9 SLC9C1 SLCO2A1 SLCO2B1 SLCO5A1 SLIT2 SLIT3 SMAD9 SMIM41 SMOC1 SMOC2 SNAP91 SNCA SNCAIP SNTB1 SOBP SORCS1 SORCS2 SOX5 SPAAR SPAG16 SPARC SPATA6 SPATS2L SPECC1 SPINK5 SPIRE1 SPRED1 SPSB4 SPTSSB SRGAP1 SRGAP3 SRGN SSPN SSR4 ST3GAL6 ST6GAL2 ST6GALNAC3 ST6GALNAC5 ST8SIA1 STAB1 STARD13 STAT4 STEAP1B STK32B STMN1 STOX2 STPG2 STXBP6 SUGCT SULF1 SULT1C2 SUSD1 SUSD4 SUSD5 SV2B SVEP1 SVIL SYBU SYN3 SYNDIG1 SYNM SYNPO2 SYT1 TAFA1 TAFA2 TAFA4 TAFA5 TANC1 TAS1R1 TBC1D4 TBC1D8 TBC1D9 TBX15 TBX20 TBXAS1 TCF7L1 TCF7L2 TCIM TDO2 TDRP TEAD1 TENM2 TENM3 TENM4 TENT5A TENT5C TFEC TFPI TFPI2 TGFA TGFB3 THBS1 THEMIS THRB THSD4 THSD7A THSD7B THY1 TIMD4 TIMP1 TIMP3 TLR2 TLR4 TMCC3 TMEM108 TMEM119 TMEM132B TMEM132C TMEM150C TMEM176B TMEM178B TMEM196 TMEM232 TMEM51 TMEM74 TMPRSS15 TMPRSS2 TMPRSS4 TMTC1 TMTC2 TNC TNFAIP2 TNFRSF11A TNFRSF11B TNFRSF21 TNFRSF8 TNFRSF9 TNFSF11 TNFSF13B TNIP3 TNR TNS1 TNS3 TNS4 TOP2A TOX2 TOX3 TP63 TPM1 TPX2 TRABD2A TRHDE TRPA1 TRPC6 TSHR TSHZ2 TSPAN11 TSPAN5 TSPAN8 TSPEAR TTC23L TTC28 TTC29 TTC6 TTC7B TUBB8 TVP23A TWIST2 TXNDC5 UACA UBASH3B UBE2C UBE2S UGT1A8 UNC5C VAT1L VCAM1 VCAN VEGFC VGLL3 VIM VIT VPREB1 VPS37B VSTM2L VWF WDFY3 WDR49 WIPF3 WLS WNT5B WWC1 WWTR1 XBP1 XCL1 XCR1 XKR4 YAP1 YBX1 ZBP1 ZBTB16 ZBTB46 ZBTB7C ZC3H12C ZCWPW2 ZEB2 ZFPM2 ZMAT4 ZNF366 ZNF385B ZNF385D ZNF423 ZNF438 ZNF462 ZNF521 ZNF704 ZNF804A ZNF804B ZPLD1
